Source: Rummagene, which extracts columns of genes from supplementary tables. Genes are given as human symbols even where the study used another organism, and not in the table's order.

Genes (186): DESI1, DNPEP, FAM107B, AGPS, HSH2D, MYOM3, LINGO1, NEK8, NECAP1, GFOD1, VDR, ARHGEF7, ELN, ACOXL, TMEM184B, SMARCC1, ZBTB20, CDH1, ARPIN-AP3S2, SLC4A3, ASB6, PARD6G, C4B, FAM107A, PAG1, GALNT2, EIF4A2, NPY2R, SRGAP1, FOXK2, CALM1, ITPKB, TBCA, RIPOR2, GREM2, PNPO, MSLN, KLC2, UBE2V1, MICOS10, LRP8, LMCD1, TMEM87A, CKMT2, SATB2, SPTY2D1, MICOS10-NBL1, EFNA4, GRM5, TP53TG5, PDZD2, SYS1, PITRM1, ADAM15, SETD4, MYCL, CFTR, FAM163A, AFAP1, UBTF, TP73, SNAP47, DISP2, NSRP1, PXN, ASIC2, DLGAP1, GPT, NELL1, CLPB, CENATAC, PPM1A, CHID1, TP53I13, SNF8, GRK3, SCO1, IGLL1, NEK11, HCN4, PPP1R16A, PEDS1-UBE2V1, MYH7, EIF2B5, PTPRG, PHACTR3, HOXA3, TPP1, DSP, CARNMT1, ATP1B3, TRIM16, IL12B, INMT, CRCP, PI15, KCNMA1, CSAD, C2CD4D, DBX2, AMER3, RPL30, ZNF205, VCAN, LYLDT1, MLEC, AAMDC, CUX1, NAPRT, PAK5, FMNL1, USP38, CACNB2, SPSB4, DIP2A, DDX19B, HEYL, SCUBE1, TTC7B, GRB2, PTPRK, MMP2, EMP2, PCGF3, PGAP6, RBM5, ALKBH3, CTCF, SLC24A3, CTXN2, SPON2, GABPB1, MAN1C1, TSPOAP1, ZNF407, GALNT12, RBM15, ATXN7L3B, NF1, SLC9A9, SEL1L3, MINDY4, GNB5, TEX26, DCST1, WARS1, CALCRL, KPNB1, CDC42, RAB8A, POTEF, GDPD5, DBNDD2, SUPT4H1, PSMD6, C4A, FBLN2, LTBP2, TFPI, STK3, CATSPER2, RNF43, CCDC57, NOL4L, PRR5L, STAT4, PDE6B, WWC3, CRTC3, SLCO5A1, SEMA6D, ANK3, RBM19, SLC66A2, TRIM17, AP3S2, ZNF689, PEX5, TRAF3IP2, CYB5D2, UXS1, LRRC37A3, OS9, ALK, DDX11, LASP1
Column: Table_1.XLS-up_T_vs_C-Unnamed_20
Caption: and 2,153 down-regulated lncRNAs (fold change ≥ 2 and P < 0.05, Figure 1A, **Supplementary Table 1**)  Click here for additional data file

Genes (265): MAPKAP1, RIMS2, OAZ2, FKBP5, TRAF3IP2, POU2F2, GAD1, ZFYVE28, ADAMTS17, ST6GAL2, NEURL1B, DENND4A, PKNOX2, KLHL42, HOXC6, SCAMP5, TEDC2, ABCD4, REPIN1, PRPF31, EGLN2, PKD1, EMC6, NQO2, BLK, TMEM200C, MAMDC2, SLC6A12, NREP, PIEZO2, GP1BB, LRRC8C, ZP2, PAX9, RBM25, GJA5, STPG3, MAZ, RAB6A, CTNS, ZNRF3, GLDN, MVP, PCNA, SNX31, LRRC75A, RNF112, CYFIP2, PTPN14, PCBP3, GAS6, RARRES2, PRMT2IP, PPIC, DDN, CYRIB, MALRD1, KATNIP, TRHDE, VPS51, SNX15, CARD19, HSPA12A, LRFN2, SLIT3, ZFHX3, UVRAG, PPT2, PTCH1, CCDC107, MOB2, EIF3J, KIAA1191, BCL7A, CFDP1, L3MBTL3, RAPGEF4, MTRF1, TSNARE1, ARNT2, TP73, CD248, TIPARP, STARD4, PTOV1, RIPK4, FBXL7, MIF, STX8, PAN3, MKNK1, KIAA1671, CACNA1G, MAPK6, TCF7L1, RAD51, LCN6, HOXA1, CTSD, MICAL3, SPATA31D4, E2F5, P2RX5, GREB1L, NAV2, BCAR3, FGF12, WDR11, LMX1A, SPATA3, SEPTIN3, GPR55, C14orf93, EIF4E2, CCDC178, PLEKHM3, CRHR1, NHS, HTR4, ZFHX4, AKAP13, TNFAIP8L2-SCNM1, VOPP1, SENP3, HOXC4, OSER1, GRM3, PDE2A, IQGAP1, SLC7A5, B4GALT6, MATN1, DENND2B, NCALD, RSRP1, WDR24, TBCA, TAX1BP3, IFT140, ARL2, CKMT2, KRTAP5-1, TTC22, TXNDC12, DHX29, LIMS3, ATXN2L, RAPGEF3, FGFR1, EVX1, PAGR1, CDC20, NKX2-2, SEZ6L, SLCO4A1, MARCHF11, POLG, FARP1, UTP14A, UFL1, ARHGEF17, SULF2, LIPA, STARD13, DNAH5, PLCE1, CTNNBIP1, AKT2, SCNM1, UBQLN1, SNX27, RAB4B, CFAP61, RGP1, ZIM2, PSD4, FAS, FOLR1, PPP1R9B, CIMIP5, GJB4, AQP2, UBXN7, ATG101, IL32, GALNTL6, DDX6, FHDC1, TRMT61A, KLC2, SLC4A9, SOCS2, LNPEP, OVCH2, ZNF540, ITFG1, PRDM16, BRD3, DNAJC27, NXPE3, DPYD, ZNF571, ODAD2, NARS2, VPS13A, TEX36, SEPTIN5, HORMAD2, PDCD4, BCL11A, TMEM132C, KNCN, PDPK1, TMPRSS6, NDUFA11, MDC1, PAX5, MUC20, CD82, HOXA11, BLID, TOB1, FBXL16, AKR1C2, SLC28A3, GAB2, KIF13B, MICOS10-NBL1, ZBTB20, EBF1, ZRANB2, AASDHPPT, BRPF3, EIF2B2, MRPS9, IRX1, H3C8, APPBP2, TRABD2B, SRP14, USP38, NOL4L, SBF2, ADCYAP1, LOXL1, EIF4A1, ENDOU, CBR1, PCSK6, GJB3, ADAMTS9, KTI12, SEPTIN9, DUT, TGFBR3L, KRTAP5-2, TMOD4, RAI14, DTHD1, MICOS10, FAM170B, TENM4, SNX6, CEBPA, VPS52
Column: Table_1.XLS-down_T_vs_C-Unnamed_20
Caption: and 2,153 down-regulated lncRNAs (fold change ≥ 2 and P < 0.05, Figure 1A, **Supplementary Table 1**)  Click here for additional data file

Genes (854): BMP6, CYP11B2, NDUFA3, AP5Z1, METRNL, MAGEC3, HOXA9, AFAP1L1, STX2, HIF3A, H2AC8, TET3, PANX2, C8orf58, IGSF9B, FBLN1, ZNF324, MTMR9, PDSS2, G2E3, RNF212B, PRG4, C2orf81, STARD3NL, ECT2, CLDN20, OTULIN, MTNAP1, MUC8, C1QTNF8, ZFYVE9, KCTD17, REPIN1, TESK2, SPINK5, KHDRBS3, WBP1L, CCDC166, ARHGAP17, ITLN2, KRTAP10-9, FER1L5, CNP, SLC6A17, EML4, IBA57, PTPN7, TWSG1, FCSK, CDH17, SPON1, IGSF21, CIPC, FXR2, TCIRG1, ALDH2, AGAP2, ALOX15, VPS26C, TMEM37, SLC25A26, PPARG, ANKRD16, ANKFN1, GPAT4, DNAJA4, CRISP1, PLIN4, NIPAL3, ADRA2B, KIAA0408, CLIC5, CCDC85A, DUSP5, DERL3, C8orf74, ENPP1, TXNDC2, AP5B1, DACT3, FURIN, MED25, CYBA, PITPNM3, P2RX2, RGS8, INSYN1, ARSH, ELL, POU3F2, LAPTM5, DAP, TBC1D22A, GGT1, PIANP, CCNI2, PAN3, TMEM130, GJA9, SORBS2, GARIN3, KIAA2013, STOML3, MRAS, PITX3, STKLD1, PLD2, EIF3M, UNC5CL, ZNF281, INSL4, PNPLA3, ISLR, EMC2, UQCRHL, THAP4, ENTR1, CCL7, FOXL1, PKP4, HGH1, SS18, HUWE1, ADGRG4, NKX3-1, TTC38, EPAS1, NECAP1, SBSPON, ADAMTS20, SEMA4D, SEPTIN1, ANAPC7, APAF1, NR2E1, MUC20, PLXDC2, LRRC39, CD44, KALRN, ACD, CD1A, UNG, ARRDC1, ZBTB7A, PROM2, STX8, ARB2A, POLL, MARCHF3, UBE2Q1, DCN, IFNL1, UPF3A, B3GAT1, HTR1A, HTR3D, ALDH3A1, SDHA, PAK4, MTIF3, NCOA1, CYRIB, VPS53, GPS2, DGCR8, BMP1, SPATA25, APOL5, RPL32, DLGAP4, CTLA4, SDAD1, SLC38A1, PHC2, DMRTB1, APLNR, CEP70, RBBP8NL, HNF1A, IFT22, HS1BP3, CEBPE, CST9L, ADM5, CLEC18B, LYPLA1, TMEM63A, SERTAD3, ADAMTSL3, ARHGEF10L, BTD, SGCE, CCND1, CYP3A7-CYP3A51P, CYB5R3, DDX10, DLK2, MOB2, ADGRE2, KLF2, IFT172, CABP2, KRTAP10-5, GFI1B, FOXA3, KXD1, LHX8, DKC1, SLC4A1, F8A2, KCNA6, TYW2, ADAMTS17, LIG3, PPP1R1A, HSP90AB1, DCXR, ROBO3, NQO2, ZP3, PEX5, PRDM12, MARCHF6, AMBRA1, TUT1, ISYNA1, SLC46A1, UTP23, TAF10, RPL10, ARPC2, SIT1, METTL1, PEX10, PGBDF, KNL1, EPHA4, NDUFS7, TOM1, SPINDOC, SPSB1, TMC5, CYSTM1, BFSP1, THAP9, PRKCSH, OR10G2, FMNL2, CREB1, NEK7, FAM177A1, MTX1, TM7SF2, KCNH6, TNFRSF10C, CXCL16, SLC6A16, PRR11, CIMAP1D, PHB1, PRR21, WDR1, MRPS12, KLK7, EIF3F, TMEM234, PDE3A, RPA2, TEAD4, ZNF496, SLC35E4, UBE2V2, RFPL4AL1, FAT3, RPE65, MON1B, OR5AU1, WFDC10B, SLC9A5, ASB11, PCK1, ZNF587, INTS10, FRS3, NAXE, SAPCD2, SLC12A8, CORO7, CTSZ, REN, ADRB3, PTTG2, ZNF180, TIMM44, LRRC24, KRTAP2-4, ECE1, NUDT8, UQCRC2, ANGPTL4, KPTN, MAP1LC3B2, KLK15, SREBF2, IGFBP4, PTGFRN, VWA1, PLSCR4, STRA6, BBS12, REM2, MLLT11, FOSL2, NKX2-2, LY9, LAIR1, ADGRA2, KCND2, TMEM174, TCOF1, PRY2, IL6R, CEP78, TRMT61A, SIDT2, TENT4B, TRIM25, UVRAG, C2CD4C, BTG3, BHLHA15, RNLS, B3GAT3, BCL6B, ZNF727, SEC13, BIN3, GPC2, PIK3R4, CDSN, RRP9, RAI1, HID1, OR2T12, FRG1, FRMD1, ZNF100, EMX2, NDRG4, ARFIP2, RUFY1, GRAMD4, OR2T6, TLR9, LGR6, IPO5, DCPS, LINC02210-CRHR1, MAP3K3, EIF6, FUT6, CHD6, C1orf94, PELI1, KRT78, CD40, OR10G6, PLEKHA7, ZNF696, LTA, SCAMP1, CFAP276, CAPZA2, NOPCHAP1, TTLL3, NOS2, CDRT15L2, FYCO1, ODF4, PSMG2, EIF4E1B, ABL1, YBX2, ZFYVE19, ZNF391, R3HCC1, BEST1, ABCC1, APPL2, FLOT1, ASXL2, SLC17A5, TFDP3, RHAG, MYH11, RAB2B, TNFSF15, MFAP3L, FGD3, POLG2, SEMA6A, ARID3A, OPRD1, PROK1, DNAJC17, MAP1LC3A, HOOK1, RPS6KA1, NPAS2, TLCD3B, MRPL39, SMCP, ZC3H12D, STMN3, TPTE, TLCD3A, NDNF, TUBA1C, MYO5B, ZNF155, AIM2, MARCHF8, LSM8, CELA3B, ZC3H14, TUBB8, PRMT7, PINX1, CRLF2, SPATA12, KIR2DS4, PRRC2A, NBR1, ZACN, TENT5A, ARFGEF2, SLC15A1, KRT74, IPCEF1, PLA2G4D, SEMA4B, ACY3, KRTAP9-4, NPIPA2, CFAP119, DCAF12L2, ACAD11, CD6, VPS35, STAT6, KDM5A, CGB2, SPEG, RRP1B, BGLAP, OTUB1, CD7, TBC1D14, HABP4, TMEM134, SEZ6, OR13C9, PLPPR4, ZNF689, SLC18A3, FCRL3, SLC7A14, CAPN6, CDK15, MUTYH, TK2, ISG20L2, SPRR1B, OPRL1, PCYT1A, MDGA1, MYMK, MAJIN, DACT1, SDCBP2, ACOX2, MISP, ORAI2, ST3GAL3, TIGD5, MYL2, UGP2, DYRK1B, PPP1R9A, ZNF367, ANKS1A, FLNA, EMILIN1, ARHGEF15, FUZ, ZKSCAN5, MUC3A, UPP1, DEFA1B, ZFP92, MXI1, CSNK2B, CSHL1, WFDC6, CAMK2B, CYP4F12, TMEM213, KRT25, KRTAP9-1, ZNF548, CDH8, CDKL2, MYO9B, DNAJC12, NEFM, SNRNP48, RITA1, WT1, TGM6, COG5, TRAK1, HEPHL1, MT-ATP6, SLC19A3, BMAL1, CDR2L, EHD4, CIAPIN1, USP38, MICU3, STARD8, USP11, PPP1R12C, MS4A18, MAPK6, GNPNAT1, POC5, TBC1D9, ETFBKMT, RCOR3, GLIS1, ATF1, CNOT2, C16orf89, CELA3A, PPIF, BSN, DENND2B, SMTNL1, ATG4A, MRPL51, ST3GAL4, SLC11A1, CASP12, RNF121, NECAB3, LRRN4, UPK1A, UGT1A9, ADAM20, PSMB10, NOXRED1, GRM6, SPRR1A, MAPK12, ORMDL3, DMC1, PPP6R1, ACAA2, CEP126, VDR, WIPF1, HEPN1, NCAM1, MMEL1, CHRND, SH3BP1, DPAGT1, ZNF705G, FGFR2, SLC22A17, NTNG1, SYNE4, CACNA1B, RNF10, NIN, EDNRB, SHISA5, EHD3, ALG1L2, SLC14A2, ABCB4, DUSP7, PTHLH, SERPINF2, CCNO, ARHGAP9, NANOG, ABHD14A, WDR26, MAGIX, TMEM63B, ANKRD61, SAXO4, RFX4, RHOT2, UGT2B17, BATF2, ZNF414, DNAAF5, CDC50B, SERINC5, PRY, UNC5D, OTC, NPIPB4, TLNRD1, KIF18B, GABRA6, HSPB2, PRXL2B, DOLPP1, SLC35C1, COX8A, PRICKLE3, RASL10A, PDIA5, CRBN, PARP9, SMG6, RFLNB, SPOPL, SRMS, GPX2, ADAM23, FSHR, CNNM2, INPP5J, PHKG2, LRRC75A, ZNF664, TOR1AIP1, KCTD13, PNPLA5, MAPKAPK3, JMJD8, RGMA, KCNE1, FAM187B, PRR7, SPRR4, ZNF836, TRDN, CRCP, SOAT1, FA2H, GHSR, PTCH2, AGAP5, PADI3, PCDHGA1, CDA, ZDHHC18, MACF1, FAM184A, GOLIM4, ZNHIT3, HS3ST1, SPANXN5, RNF103, RASGRP4, SPRR2E, ROR2, SDC4, DUSP18, SLPI, PFN4, CBARP, KLHL33, RTL5, TSNARE1, CRHR2, FAM117A, CCNE2, BLOC1S4, SDF2L1, THPO, KRABD1, PPP1R16B, TBCK, GPBAR1, SULT1A3, BICRAL, SMN2, KCNH8, OLFML1, SPMIP9, TMEM97, MAML1, GAS2L2, EBAG9, DNAAF1, PABPN1L, ALG1, BST1, CARHSP1, DHRS7B, TENT5B, CSN2, MAPKAPK2, SSNA1, ZFP42, CERK, NFIB, F8A1, TNS2, PTCHD4, KDM7A, NR3C2, KRI1, INHA, DRAXIN, COX8C, PRDM5, CNTRL, FYRD1, PCP4L1, CCM2L, IFNA8, DNASE1, C1orf116, TMEM169, MAPK1IP1L, SLCO2A1, ZNF585A, ADAMTSL5, SLC52A1, DKK2, SORCS3, CRMP1, MMRN1, AMDHD1, NEIL2, EPHB1, ARMC1, CEP68, MLEC, GLRX, BUD31, SIRT3, PDCD1, RGS11, SLC25A1, RSKR, EPS15, KRTAP5-11, ERICH6, OR2A2, NYNRIN, MCF2L, RNASE1, CAPN5, FAM149A, NDUFAF6, EPB41L4B, KIAA0825, TTC8, TLR7, EMP3, IQCJ, CCDC8, ZDHHC24, TMOD1, SP4, STAMBPL1, SPOCK2, NME6, IL12RB2, TICAM1, NLE1, KCNG2, DOCK10, MIB2, CBLL1, IFNGR1, XCR1, TGIF2, TTBK1, IL40, CD33, PAK3, DNAH10, RPL3, ASCL3, PSD4, MRPL10, MCHR1, NT5E, ABCB10, MTARC2, DYNC2I2, ZNF804A, TPO, TNS4, DYNC1LI1, FGF22, LRRTM3, RAB11FIP1, IFNGR2, ACO1, STK32B, APOL4, CACFD1, ASCC3, POU4F1, ARPC1A, ACTR3, ABCB11, RASL10B, MGST1, CCL2, GNS, XIRP2, VARS2, KRTAP9-9, SMPDL3A, DHX16, C10orf53, SCX, OBP2B, FBXW5, TUBA3E, AGAP4, BORCS8-MEF2B, ATP13A1, TBC1D3C, SLC39A3, ASB9, SPINT1, DHX8, VCF2, IQCJ-SCHIP1, ARHGAP40, BTNL9, ZSCAN16, PARP3, SGTA, ZNF783, CTSK, ERCC6L, MRPS6, CYP11A1, TCP11X2
Column: Table_2.XLS-up_T_vs_C-Unnamed_7
Caption: 1,336 down-regulated mRNAs, respectively (fold change ≥ 2 and P < 0.05, Figure 1B, **Supplementary Table 2**)  Click here for additional data file

Genes (1216): REM1, LGALS3BP, KRT33A, AZU1, MTSS2, NFIX, NKAIN2, ADCY5, NMRK2, CBY1, EIF1AD, OXSM, AKR1B1, CILP2, SIRPG, SPACA9, CD93, CYSLTR1, SIX6, CMTM1, HDLBP, RASGRF2, DDA1, CCDC22, GINS2, ASMT, DSG3, HPCAL4, MAG, MEP1A, NIPA2, CITED2, TRPV4, CDRT15, SSR4, ARF4, VAT1L, TIGD1, RNASEH2A, STARD5, WFDC8, SRARP, FKBP9, ITPRIPL1, PPEF1, HACD4, PLAUR, NCOA6, RBMS1, HCST, FLT4, ETV4, ENDOG, INTS1, COL9A3, NUTM2F, TLE3, CATSPERG, ZNF534, ADAM22, HSPB3, ZBTB46, SLC30A2, SMU1, TCN1, RETSAT, TIPE2, DEFB132, SLC12A1, DHRS1, KIF26B, TDRD5, LIPN, NDUFB7, MS4A14, PRSS37, GORASP1, HDAC5, ENSA, PERM1, LAMB2, LRRC43, RHBDF1, SCUBE2, POU3F1, CCNK, PPM1K, NUDT19, COL5A2, STK16, TMEM233, INO80, SPIDR, CPNE6, CAMKK2, ATP1A1, CTDP1, OAZ3, RFX2, LSMEM1, IFI27L2, BOD1L2, CRCT1, DNAJC21, ANXA7, EPOR, CLK3, PNO1, FOXRED1, DUOX1, SMG5, TPBGL, OLR1, ACTA2, ALPG, FANCE, PTMS, GCNT2, SERINC3, PCNP, PCDHA10, TNPO2, ADAP1, USP43, BABAM1, CENPN, ZNF646, KRT16, YIPF3, CNN1, PHYHIP, SAR1A, USP21, SMAD6, TAGLN2, SPATA21, TMEFF1, ENO2, AKAP6, EIF2B4, TSPAN4, IER3IP1, NPM3, SYVN1, SLC9A4, FKBP11, PAX5, WRAP53, TCEAL9, KPNA6, GSAP, GNRH2, CLTC, COX10, LYNX1, MBD6, CLPTM1L, BRCA1, GTF3C1, ZGLP1, SLC16A2, SNX15, ADISSP, ITM2A, ULBP2, SHF, SEPTIN4, DLX5, PPFIA4, OOSP1, YJU2B, CIMIP2A, PAIP2, HIP1R, INAFM2, ALKBH5, BRD9, RNASE12, KCTD2, B4GALT7, SPTBN2, ABCF2, MFN2, NHP2, SCUBE3, CRB2, GPR37, KLK13, ITGB1BP1, RBM23, CATSPERZ, NAPEPLD, ZBP1, HOMER1, LECT2, PHYHD1, GRAMD1A, MPV17, ATP6V0E1, MYADM, CRYAA, ARHGEF17, KRT18, TULP1, YTHDF2, HK2, UBE2V1, COQ4, MOB3A, DHX9, RPL8, C2orf42, HYCC2, TMEM150B, RHOF, VMA12, TMEM179B, C16orf54, TONSL, SLC22A11, OR2A4, THSD4, PKP1, CTNNBIP1, CAPN12, ASPHD1, GPR6, PRR15L, ID1, NRXN2, TXNDC15, SLC6A9, H2AX, CACNG8, UBR3, MTCH1, SLC22A1, PROSER3, LEPROTL1, NSA2, WDR18, AQP3, DEFB112, MEX3D, DCAF10, CENPB, XYLT2, SP110, TIMMDC1, CXCL1, SRCIN1, ZDHHC1, PET100, CRYL1, PIGZ, ZNF75A, NOXA1, LRAT, SLC9D1, HSPA12A, DAP3, FAHD2B, EPHA8, RPUSD3, MTERF3, MIIP, IGFL4, NCBP2, LCN2, SUZ12, ATP6V1H, FJX1, NPIPB5, CHCT1, AP4M1, PML, MMP25, PPP2R2C, ZNF280A, PGAM1, LYST, DHX58, NRROS, C6orf136, TSHZ1, PRDM13, LACRT, CEACAM6, ZNF609, DCAF4, EPHX3, RPL26, PIGV, OR8J2, EIF2AK4, SNRPC, OR10A2, BNC2, TNRC6C, UBXN1, CCDC85C, TBX18, NT5DC2, RPS6KL1, FBXW11, BARHL2, PHF19, TDRD12, TMEM52, POU2F3, LHFPL7, CTSH, OR9K2, MVD, ACAP3, SMIM12, ETV2, ZNF225, ECHDC3, BMP2, WASHC2C, PDE6G, CALB2, SPTY2D1, SACK1D, ZNF620, CYB561A3, AQP4, MIOX, GAREM2, BYSL, PCYT2, ATF7IP2, DLK1, GLB1L, MRPL57, VN1R4, C19orf84, ELMO3, DHX34, ITPA, KRT19, SGF29, HNRNPA3, KRTAP10-6, KRTAP12-1, IFI44L, CCDC71L, CD99, FOXE3, H2BC26, RGS12, ECRG4, TMEM61, DPPA5, VRK3, MIA, NPIPA5, PPM1N, GCLC, TRPC3, NXN, SERPINA1, HSP90B1, PCOLCE, ICAM1, SPRED3, OR51T1, KCTD7, CALML5, DPH7, MROH6, CCDC17, AMACR, KLRF2, ZNF586, TMEM242, DPEP2, ADGRB2, MIXL1, STX1B, DMRTC2, GAPVD1, NECTIN2, SELENOI, CHTF8, TAS2R14, NR1I2, INTS5, NDUFB11, DNAJC5B, GPR150, CLIP3, NUTM2G, ZMAT3, GRM7, NDUFS6, OR8D2, PPP1R16A, ZC3HC1, BRINP2, WDR25, CECR2, PCP2, EDA, ANGPT1, SEMA3B, TMEM258, TCF19, MSL1, ASB10, FZD9, KDM6B, PDP2, TMX2, SPX, EML3, HOXB13, C1QL1, PRKACG, CCDC33, SLC35G5, ACP2, PHYH, TMEM132B, NUMB, DMRT2, TTC16, STAP2, KLHL3, ARHGEF1, TKFC, ZFHX2, IK, CD163L1, LDOC1, NDUFA11, RHOC, IRX5, FGF10, CIMAP1A, KRT35, KLHDC2, DRC12, DDTL, ANKEF1, PLEKHA5, OR1J4, LENG1, CCDC50, CLIC2, IFTAP, ARHGAP1, OR2F2, PFDN6, NDFIP2, FOSB, ARMC9, RAB17, EIF2AK1, MUC12, ABAT, SERPINB9, FN3K, TEX36, CYTH4, MRPL41, IFRD2, OR1A1, MMAB, TP63, OR10A6, SMAP2, USP49, MSC, KRTAP19-1, EPCIP, GSDMD, DUS2, RPL41, TP53TG3B, ACRBP, PXT1, ANKDD1A, GUCA1C, FKBP1A, SPZ1, CCDC86, ZNF8, ERO1B, NDUFB9, CMTR1, TMEM177, TMSB15B, ZNF618, CD200R1L, PRCC, WDR37, PAQR8, CLEC5A, YWHAE, B3GLCT, NCALD, SCN4A, ETV6, MRPL52, CCR2, RC3H2, TBPL2, DPYSL5, TSC22D3, DCAF16, SLC17A2, SLC25A38, MTG1, UBXN8, IL17RC, ZBTB47, C1orf87, C22orf15, CBLL2, CD47, ZNF678, TNS2, PPDPF, BRI3BP, CCDC121, DNAAF6, PLA2G15, ZNF641, BRDT, RRH, CALB1, TRAF4, CALM1, LBX2, JDP2, GJB1, TGM4, UGT3A1, RFPL4B, MAP2K1, PABPC4, DCAF4L2, SERBP1, GJB4, C20orf203, HHATL, ANKRD46, ERVH48-1, RSPH14, LOC728392, TBC1D10A, FHL2, EFTUD2, HSD11B2, LILRA4, KMT2D, PATL2, OR10A5, DEFB136, CADM3, HAUS2, PARG, OR2S2, PRAMEF6, FZD2, MUC5B, TMEM171, FUCA1, PPP1R14A, CREB3L1, VRTN, IL36G, PIERCE1, LRRC4, NEURL1B, ARHGAP22, TCF20, TMEM161B, PGLS, AMN1, RAP1GAP, DDHD1, PLEKHM1, MZB1, STAB1, TMEM253, NCAPH, ZNF699, GPR137B, KRTAP9-6, STK31, MRPL54, DEFB4A, OR3A3, PSMF1, ASCL5, FGF12, DDX18, COX14, ANTXR1, OR1N1, CARS2, COPG1, NANOS3, FMO1, MSGN1, AOC3, HYOU1, GABRG2, RAB18, LDLR, TRPC4, MC5R, B3GALNT2, C18orf32, TRA, SON, PORCN, TRIM50, MYCBP, C2orf69, NBL1, FXYD6-FXYD2, SMAP1, NAV2, PPP1CA, MPST, RABGGTA, KRT7, SMNDC1, CUTC, SYNGAP1, RIOK2, MOG, RAMP1, PFDN5, CIAO1, PPT2, HAUS1, EXOSC3, PRPH, ANKRD53, SIX2, FRAT1, ZRANB3, EPHA1, LMNTD2, FRMPD1, NR4A1, SLC39A2, PEX19, ST3GAL1, HDGFL3, TMEM107, DEGS2, DAND5, ARHGEF37, MCEMP1, POLA2, EXOC4, PLCD1, SEMA3F, PANX3, USP29, MYBPC2, TIE1, RBPMS2, ARSL, NKX6-3, RSF1, EFNA5, NEURL4, ZNF296, PRDM15, ZNF106, KRTAP5-3, HTRA1, SMIM8, EZR, SLAMF8, GSTP1, PDLIM2, RNF40, NR1H3, UGT1A8, RCN3, PIP5K1C, LRPAP1, PLIN1, FAM149B1, HPX, RECQL4, SDR42E1, CCSER2, EDNRA, TPRX2, CPS1, GPER1, USP31, SCAP, HLA-DQA2, GMFG, RUSC2, TTLL8, HSD17B14, IFT52, KIAA1755, SEC22A, PMEPA1, EIF4EBP1, ALOX12B, LYLDT1, CGNL1, LMNA, DDX27, TRIM34, CLDND1, PSME1, CD3E, P2RX6, AMIGO1, MAPK8, TRAIP, METTL26, SLC17A9, RASL11A, KRTAP5-5, RARA, CCDC13, CDHR1, DVL1, FXYD7, OR1M1, XBP1, GOLGA8F, PRR23C, SMIM20, H1-10, RALGPS2, ZNF135, HADH, KLC4, YARS1, TMEM31, B3GNT7, PEX26, NOTCH4, DRC1, ZNF784, OR1B1, PBX1, SHD, NANOS1, COL5A3, ARAF, BMP8A, CA4, SERPINB2, IL17D, SHOC2, SPEM1, NYAP2, FAM229A, GMPPB, SYDE1, THAP7, TMEM25, DENND4C, GPR50, ARRDC4, CYP4F8, KCNA4, CDK5, RAD51AP1, DCLK3, CYP46A1, PTGES2, LRP8, APOL1, GLYATL1, CARD19, SGCD, ZDHHC15, DDX28, DAZ3, SIK3, CRIM1, BCAS2, CSMD1, NXF2, CARMIL1, ACTL6A, GOLT1B, FAHD2A, GAST, CHST5, SELENOO, CXCL6, CLDN7, PPP3CB, PRDM16, CDC14A, D2HGDH, ACSM2B, LPP, CTPS1, SPATA2, CYTH2, PALM, NR6A1, COA8, FAM120B, KCP, ELAC1, RXRB, ZNF579, TRMT112, PSKH1, CRABP1, RASAL1, AQP5, SLAMF9, FBXL14, TLCD4, PPA1, ZNF580, FCRL4, GOLGA6L22, KRTAP12-3, ARG2, DNHD1, RDH5, HIC1, ACOT1, SMIM22, KIF9, ADAMTS9, TMEM268, C5AR1, E2F5, TMIGD3, FBXO16, CBLB, MTNR1B, MICAL2, C11orf68, CSRP1, GTF2H4, GLTPD2, C11orf16, BPIFB6, ATCAY, SLC33A2, MIDEAS, GARIN1B, RASSF7, H3C11, TMEM160, KRTAP4-11, E2F3, CAV3, SLC6A8, DNAJC7, ZBTB45, ZMYM6, XKR7, ZNF571, SUOX, H1-4, WIPI2, TRIM44, SCARB1, CNOT6L, ZNF200, NEURL1, MPPED1, APLP1, H2BC14, ACSS1, RNASE9, AHSP, QDPR, TRPM8, FAM124B, SYNE3, NRAP, PIGQ, ZNF132, GPHN, ADGRL1, CRACR2B, XRCC6, SNRPA, HAGHL, GTPBP6, PCDH11X, RHOT1, CALHM5, BCAT1, LRRTM1, HEYL, PLIN5, PF4V1, FBLIM1, YAP1, HFE, CMPK2, TMEM139, GLI3, AQP1, SPR, GCDH, SESN2, PDE4C, PRADC1, JCAD, ACP4, MT-ND4L, OR1S2, TMED10, GPRASP1, KRTAP19-8, GLMP, ZGPAT, TPSG1, SHANK2, CCDC159, SACK1F, RPP40, TBC1D10B, RNF222, MED23, NFKBIL1, TRIM11, FBXO9, FOXI1, IGFBPL1, EZHIP, LILRA6, ZC4H2, UBASH3B, FBXW7, NDUFC1, SYS1, MRAP, GJA4, GRPR, TLE2, CRHBP, DYRK3, HEATR9, IFIT1B, UBE4B, UROD, NKAIN1, GINS3, RICTOR, TNFSF9, MARCKS, HS3ST2, TRAF2, CNMD, SLC35F4, RPL18, PRPF6, SRXN1, RNF224, SLC7A4, PTPRK, GRIN2A, PTGIR, CCL1, ADAMTS14, MEMO1, ZNF574, INSIG1, BEX5, ZNF717, CACNA1G, MTMR4, SASH1, MOGAT2, THOC6, SSR2, TNNI2, PIGY, TRPM2, CLASRP, ADCY4, PUM3, ARHGAP45, WNT1, USP53, COQ8A, DNAJC25-GNG10, SLC12A5, STRC, NPY2R, CD177, CYP27B1, DNM2, COX6A1, SMIM24, WDR59, XKR8, CYP26A1, CALHM6, THEMIS, LCP1, HSPG2, ZNF709, MFHAS1, COL21A1, ENG, TNFSF14, KIR3DL3, METTL6, IGSF22, PSG4, ADD1, C15orf62, BHMT, LRRC1, KRTAP20-2, BLCAP, KRT3, C8G, MMRN2, TMEM244, SP5, GLRX5, HASPIN, YIF1B, PKN3, CWF19L1, NUTM1, SMURF1, CENATAC, LRRC32, CEACAM20, LENG9, SLC36A3, SLC43A3, GMPR, ID2, ZDHHC22, USH1C, DEFA1, GC, ANKMY1, LGSN, CFAP418, HOXD9, GPR61, LYPD2, MRLN, GTF2A2, ERAP2, HK3, IDH1, MASP1, HMMR, GABRB2, TGFBR3L, TMEM98, LGALS12, ZNF562, LTAP1, CPNE2, HRAS, HSPB7, DPF1, RPL36, A4GALT, DDIAS, CDKN2A, SEC24A, DVL2, ZNF605, KHNYN, SLC22A31, PCDHGC3, ANKRD10, POC1B-GALNT4, PYGO2, NEMP2, GLRA2, KCNJ13, NOTCH3, SSTR4, AFAP1, KLHL10, PDLIM3, IL17B, ANKRD63, LTBP3, PCDHGA3, SDHC, CD14, RNF166, SMCO2, PLEKHB1, PRLHR, CLDN5, ERICH3, FIBP, PAPOLG, CMTM6, TTBK2, SLC5A5, DGKA, HYAL2, USP20, CCDC93, GPAT4, COMMD10, SHROOM2, TMEM100, ACTR5, GYS1, EPN3, CRAT, GJB5, ITGAM, SF3B3, ZNF730, NELFA, SMPD1, CAPN15, SFT2D3, KRTAP10-8, LLGL2, CFD, SYCP1, PPT1, ASCC2, DLX3, PYROXD2, PSMD3, ZNF280B, CTNND1, NRSN1, TMPPE, SLITRK3, MAMDC2, GP9, KDELR1, SZT2, ZNF490, WNT6, CPZ, NOX1, FANCD2, TRRAP, TCEANC2, CCNJL, PDZRN3, CDH23, TRO, SLC25A47, CMTM3, PHF5A, NT5C, THNSL2, RUSC1, OR2A42, METTL16, TRAP1, AZIN2, CA3, CNOT7, PDIA2, GSPT2, OR5D13, PTPRS, HEPACAM, NFRKB, CYB5R1, EPHB2, VWF, SMIM15, SLC25A4, BEND7, SUSD1, PAPSS2, MORF4L2, TMEM94, ZBTB8A, PTPMT1, BEX4, KAT8, PNPLA6, RTN3, PLPP7, RAVER1, GALE, CEND1, NLGN3, KLHL5, GIMAP4, NRM, CYB5A, IGFALS, PCMTD2, DENND11, LTC4S, NPB, RAD51C, KRTAP9-8, STAT1, SPMIP8, HOXA4, CDKN2C, UMAD1
Column: Table_2.XLS-down_T_vs_C-Unnamed_7
Caption: 1,336 down-regulated mRNAs, respectively (fold change ≥ 2 and P < 0.05, Figure 1B, **Supplementary Table 2**)  Click here for additional data file

Genes (34): SPRR1A, GABRB2, OTUB1, TMEM174, NAPEPLD, CLIC5, SLC12A8, KCNA6, THAP9, GABRG2, KCTD2, IQCJ, FANCE, RBM23, ERCC6L, OR2A2, HCST, LHX8, PTCHD4, CARD19, ADGRL1, TXNDC2, SIX2, ZC3H14, CYB561A3, TMEM132B, MYCBP, IFNA8, ABL1, LGSN, NBL1, HOOK1, ADGRG4, CYTH2
Column: fonc-10-559730.nxml--GeneSymbol
Caption: lncRNA expression between ccRCC cases and healthy controls. After data normalization, a total of **3**  Top 20 differentially expressed mRNAs determined by microarrayMTRNR2L10HOOK1ABL1OTUB1PTCHD4TXNDC2GPR112THAP9ZC3H14OR2A2SPRR1ALHX8CLIC5TMEM174FAM230AIFNA8ERCC6LKCNA6IQCJSLC12A8ZSCAN5DNAPEPLDLPHN1RP11-295K3.1TMEM132BCYB561A3KCTD2GABRG2LGSNC9orf89AP000322.53FANCENBL1MYCBPGABRB2HCSTC22orf46RBM23CYTH2SIX2

Paper: PMC7729199
